Paper: PMC3553584
Gene lists read by software from the paper's tables and supplementary files (Rummagene). Names were converted to human gene symbols, whatever the organism studied; row order is not kept.

Column: v1.xml-Table_1-Gene_ID
Genes (11): CCL20 CCR6 CCL8 CX3CL1 CXCL2 CCR8 CCR1 PPBP CCL2 CXCL5 CXCL1
